Paper: PMC12798523
Gene lists read by software from the paper's tables and supplementary files (Rummagene). Names were converted to human gene symbols, whatever the organism studied; row order is not kept.

Column: pmen.0000102.s002.docx-2-C
Genes (8): C12orf57 C2 C3 C4A C5 C6 C7 C9
